Gene lists read by software from the paper's tables and supplementary files (Rummagene). Names were converted to human gene symbols, whatever the organism studied; row order is not kept.

Genes (13): DUS2, DUS3L, METTL2B, METTL6, PUS1, PUS7, QTRT1, QTRT2, TP53RK, TRMT10A, TRMT10C, TRMT11, TRMT13
Column: nihpp-2023.11.29.569187v1.nxml--Unnamed_1
Caption: abundances and enzyme expression patterns significantly interacted with time or treatment for ten modifications (**Table 1**)  Modifications and transcript levels of modifying enzymes that have significant interactions based on time and treatment (blood-feeding status). Interactions were determined using a multivariate multiple regression model. Outputs for all enzyme modification combinations are listed in Supp Table 3GonePUS1PUS7DUS2DUS3LMETTL6METTL2BFTSJ1AFTSJ1BTRMT13TRMT10CTRMT10ATRMT11QTRT1QTRT20SGEPL1TP53RK

Paper: PMC10705485
